Source: Rummagene, which extracts columns of genes from supplementary tables. Genes are given as human symbols even where the study used another organism, and not in the table's order.

Genes (19): CCL2, CCL20, CCL24, CCL8, CCR9, RTEL1, CCR3, CCL5, CCR4, CCR7, CCL18, CCR8, CCL26, CCL13, CCR6, CCL1, CCR1, CCL11, CCL7
Column: v1.xml-Table_1-Genes

Paper: PMC3753095
